Gene lists read by software from the paper's tables and supplementary files (Rummagene). Names were converted to human gene symbols, whatever the organism studied; row order is not kept.

Genes (12): KLRG1 NR5A2 P2RX6 PRKD3 SHC1 SLC31A1 SLC44A2 SLC8A1 STK36 TTK TWIST1 YBX1
Column: pone.0123047.s005.xlsx-Table_S4_C5_MF_trt_5_-_trt_0-Unnamed_327
Caption: Romer Molecular Function gene set analysis comparing 5 mg/kg morphine (trt5) to control (trt0).(XLSX)  Click here for additional data file

Genes (12): KLRK1 NR6A1 PAX8 PRKX SIVA1 SLC31A2 SLC4A1 SLC9A1 STK38 TTN UBA2 YEATS4
Column: pone.0123047.s005.xlsx-Table_S4_C5_MF_trt_5_-_trt_0-Unnamed_328
Caption: Romer Molecular Function gene set analysis comparing 5 mg/kg morphine (trt5) to control (trt0).(XLSX)  Click here for additional data file

Genes (11): LANCL1 NHERF1 NTHL1 PDGFRA SLC34A1 SLC4A11 SLC9A2 STK38L TWF1 VAV3 YY1
Column: pone.0123047.s005.xlsx-Table_S4_C5_MF_trt_5_-_trt_0-Unnamed_329
Caption: Romer Molecular Function gene set analysis comparing 5 mg/kg morphine (trt5) to control (trt0).(XLSX)  Click here for additional data file

Genes (12): LDLR NUCB1 PDGFRB PRPS1 SLC34A2 SLC4A2 SLC9A3 SLIT2 STK4 TXK WAS ZBTB17
Column: pone.0123047.s005.xlsx-Table_S4_C5_MF_trt_5_-_trt_0-Unnamed_330
Caption: Romer Molecular Function gene set analysis comparing 5 mg/kg morphine (trt5) to control (trt0).(XLSX)  Click here for additional data file

Genes (12): LGALS3BP NUCB2 PDGFRL PRPS2 SLC34A3 SLC4A3 SLC9A5 SMARCD3 STRADA TYK2 WASL ZBTB25
Column: pone.0123047.s005.xlsx-Table_S4_C5_MF_trt_5_-_trt_0-Unnamed_331
Caption: Romer Molecular Function gene set analysis comparing 5 mg/kg morphine (trt5) to control (trt0).(XLSX)  Click here for additional data file

Genes (12): LGTN OASL PLXNA1 PTGES3 SLC35A1 SLC4A4 SLC9A6 SNW1 STRADB TYRO3 XIAP ZBTB38
Column: pone.0123047.s005.xlsx-Table_S4_C5_MF_trt_5_-_trt_0-Unnamed_332
Caption: Romer Molecular Function gene set analysis comparing 5 mg/kg morphine (trt5) to control (trt0).(XLSX)  Click here for additional data file

Genes (11): LIFR OGG1 PLXNB1 PTK2B SLC35A2 SLC5A1 SLC9A7 SOCS1 TAB1 UHMK1 ZBTB48
Column: pone.0123047.s005.xlsx-Table_S4_C5_MF_trt_5_-_trt_0-Unnamed_333
Caption: Romer Molecular Function gene set analysis comparing 5 mg/kg morphine (trt5) to control (trt0).(XLSX)  Click here for additional data file

Genes (11): LILRA1 ORC1 PTAFR PTK6 SLC35A3 SLC5A2 SLCO1A2 SOCS2 TAF1 ULK1 ZEB1
Column: pone.0123047.s005.xlsx-Table_S4_C5_MF_trt_5_-_trt_0-Unnamed_334
Caption: Romer Molecular Function gene set analysis comparing 5 mg/kg morphine (trt5) to control (trt0).(XLSX)  Click here for additional data file

Genes (11): LILRA2 ORC2 PTGER1 PTK7 SLC35B1 SLC5A3 SLCO1B1 SORBS1 TAF1L VRK1 ZFHX3
Column: pone.0123047.s005.xlsx-Table_S4_C5_MF_trt_5_-_trt_0-Unnamed_335
Caption: Romer Molecular Function gene set analysis comparing 5 mg/kg morphine (trt5) to control (trt0).(XLSX)  Click here for additional data file

Genes (11): LILRA3 ORC3 PTGER2 PXK SLC35B2 SLC5A5 SLCO1B3 SPG21 TAOK2 VRK2 ZFP36L2
Column: pone.0123047.s005.xlsx-Table_S4_C5_MF_trt_5_-_trt_0-Unnamed_336
Caption: Romer Molecular Function gene set analysis comparing 5 mg/kg morphine (trt5) to control (trt0).(XLSX)  Click here for additional data file

Genes (11): LILRB2 ORC4 PTGER3 REV3L SLC35B4 SLC5A6 SPRED1 STX1B TAOK3 WNK1 ZHX1
Column: pone.0123047.s005.xlsx-Table_S4_C5_MF_trt_5_-_trt_0-Unnamed_337
Caption: Romer Molecular Function gene set analysis comparing 5 mg/kg morphine (trt5) to control (trt0).(XLSX)  Click here for additional data file

Genes (11): LILRB3 ORC5 PTGER4 RIPK1 SLC37A4 SLC5A7 SPRED2 SURF1 TEK WNK2 ZHX2
Column: pone.0123047.s005.xlsx-Table_S4_C5_MF_trt_5_-_trt_0-Unnamed_338
Caption: Romer Molecular Function gene set analysis comparing 5 mg/kg morphine (trt5) to control (trt0).(XLSX)  Click here for additional data file

Genes (11): LILRB4 PA2G4 PTGFR RIPK2 SLC38A3 SLC6A14 SQSTM1 TESK1 TRAPPC10 WNK3 ZHX3
Column: pone.0123047.s005.xlsx-Table_S4_C5_MF_trt_5_-_trt_0-Unnamed_339
Caption: Romer Molecular Function gene set analysis comparing 5 mg/kg morphine (trt5) to control (trt0).(XLSX)  Click here for additional data file

Genes (11): LILRB5 PARP1 PTH1R RIPK3 SLC39A2 SLC6A2 SRI TESK2 TRPC1 WNK4 ZIC1
Column: pone.0123047.s005.xlsx-Table_S4_C5_MF_trt_5_-_trt_0-Unnamed_340
Caption: Romer Molecular Function gene set analysis comparing 5 mg/kg morphine (trt5) to control (trt0).(XLSX)  Click here for additional data file

Genes (11): ADGRL1 ATP23 PARP4 PTH2R RIPK4 SLC3A1 SLC6A3 SST TGFA TRPC3 ZNF132
Column: pone.0123047.s005.xlsx-Table_S4_C5_MF_trt_5_-_trt_0-Unnamed_341
Caption: Romer Molecular Function gene set analysis comparing 5 mg/kg morphine (trt5) to control (trt0).(XLSX)  Click here for additional data file

Genes (11): ADGRL2 PAX2 PTK7 RNGTT SLC3A2 SLC6A4 STC1 TGFBR1 TRPC4 XYLB ZNF133
Column: pone.0123047.s005.xlsx-Table_S4_C5_MF_trt_5_-_trt_0-Unnamed_342
Caption: Romer Molecular Function gene set analysis comparing 5 mg/kg morphine (trt5) to control (trt0).(XLSX)  Click here for additional data file

Genes (10): ADGRL3 MAP3K20 PAX3 PTPRA ROCK1 SLC40A1 SLC6A5 STC2 TGFBR2 TRPC5
Column: pone.0123047.s005.xlsx-Table_S4_C5_MF_trt_5_-_trt_0-Unnamed_343
Caption: Romer Molecular Function gene set analysis comparing 5 mg/kg morphine (trt5) to control (trt0).(XLSX)  Click here for additional data file

Genes (10): LRP1 PAX6 PTPRB ROCK2 SLC43A1 SLC6A6 STOML2 TIE1 TRPM1 ZNF140
Column: pone.0123047.s005.xlsx-Table_S4_C5_MF_trt_5_-_trt_0-Unnamed_344
Caption: Romer Molecular Function gene set analysis comparing 5 mg/kg morphine (trt5) to control (trt0).(XLSX)  Click here for additional data file

Genes (10): LRP6 PAX7 PTPRC ROR1 SLC4A1 SLC6A8 SYK TJP2 TRPM2 ZNF142
Column: pone.0123047.s005.xlsx-Table_S4_C5_MF_trt_5_-_trt_0-Unnamed_345
Caption: Romer Molecular Function gene set analysis comparing 5 mg/kg morphine (trt5) to control (trt0).(XLSX)  Click here for additional data file

Genes (10): LRP8 PAX8 PTPRD ROR2 SLC4A11 SLC6A9 SYT1 TK1 TRPM5 ZNF155
Column: pone.0123047.s005.xlsx-Table_S4_C5_MF_trt_5_-_trt_0-Unnamed_346
Caption: Romer Molecular Function gene set analysis comparing 5 mg/kg morphine (trt5) to control (trt0).(XLSX)  Click here for additional data file

Genes (10): LRPAP1 PCBP1 PTPRE RPS6KA1 SLC4A2 SLC7A10 TAC3 TK2 TRPV1 ZNF157
Column: pone.0123047.s005.xlsx-Table_S4_C5_MF_trt_5_-_trt_0-Unnamed_347
Caption: Romer Molecular Function gene set analysis comparing 5 mg/kg morphine (trt5) to control (trt0).(XLSX)  Click here for additional data file

Genes (10): LRRN2 PCGF2 PTPRF RPS6KA2 SLC4A3 SLC7A11 TACC2 TLK1 TRPV2 ZNF174
Column: pone.0123047.s005.xlsx-Table_S4_C5_MF_trt_5_-_trt_0-Unnamed_348
Caption: Romer Molecular Function gene set analysis comparing 5 mg/kg morphine (trt5) to control (trt0).(XLSX)  Click here for additional data file

Genes (10): LTK PCGF6 PTPRG RPS6KA3 SLC4A4 SLC7A2 TAPBP TLK2 TRPV5 ZNF175
Column: pone.0123047.s005.xlsx-Table_S4_C5_MF_trt_5_-_trt_0-Unnamed_349
Caption: Romer Molecular Function gene set analysis comparing 5 mg/kg morphine (trt5) to control (trt0).(XLSX)  Click here for additional data file

Genes (10): CRIPTO LY75 PDS5B PTPRH RPS6KA5 SLC5A1 SLC7A4 TNIK TRPV6 ZNF189
Column: pone.0123047.s005.xlsx-Table_S4_C5_MF_trt_5_-_trt_0-Unnamed_350
Caption: Romer Molecular Function gene set analysis comparing 5 mg/kg morphine (trt5) to control (trt0).(XLSX)  Click here for additional data file

Genes (10): LY96 PFDN1 PTPRJ RPS6KB2 SLC5A2 SLC7A5 TGFA TNK2 UQCRC1 ZNF197
Column: pone.0123047.s005.xlsx-Table_S4_C5_MF_trt_5_-_trt_0-Unnamed_351
Caption: Romer Molecular Function gene set analysis comparing 5 mg/kg morphine (trt5) to control (trt0).(XLSX)  Click here for additional data file

Genes (10): M6PR PHF1 PTPRK RPS6KC1 SLC5A3 SLC7A6 TGFB1 TP53RK UQCRH ZNF202
Column: pone.0123047.s005.xlsx-Table_S4_C5_MF_trt_5_-_trt_0-Unnamed_352
Caption: Romer Molecular Function gene set analysis comparing 5 mg/kg morphine (trt5) to control (trt0).(XLSX)  Click here for additional data file

Genes (10): MARCO PHF5A PTPRM RYK SLC5A5 SLC7A8 TGFB1I1 TRIB1 ZACN ZNF217
Column: pone.0123047.s005.xlsx-Table_S4_C5_MF_trt_5_-_trt_0-Unnamed_353
Caption: Romer Molecular Function gene set analysis comparing 5 mg/kg morphine (trt5) to control (trt0).(XLSX)  Click here for additional data file

Genes (9): MAS1 PHOX2B PTPRN SGK1 SLC5A6 SLC7A9 TGFB2 TRIB2 ZNF219
Column: pone.0123047.s005.xlsx-Table_S4_C5_MF_trt_5_-_trt_0-Unnamed_354
Caption: Romer Molecular Function gene set analysis comparing 5 mg/kg morphine (trt5) to control (trt0).(XLSX)  Click here for additional data file

Genes (9): MC2R PHTF1 PTPRN2 SGK2 SLC5A7 SLC8A1 TGFB3 TRIM27 ZBTB18
Column: pone.0123047.s005.xlsx-Table_S4_C5_MF_trt_5_-_trt_0-Unnamed_355
Caption: Romer Molecular Function gene set analysis comparing 5 mg/kg morphine (trt5) to control (trt0).(XLSX)  Click here for additional data file

Genes (9): MC3R PIF1 PTPRO SGK3 SLC6A14 SLC9A1 TGFBI TRIO ZNF256
Column: pone.0123047.s005.xlsx-Table_S4_C5_MF_trt_5_-_trt_0-Unnamed_356
Caption: Romer Molecular Function gene set analysis comparing 5 mg/kg morphine (trt5) to control (trt0).(XLSX)  Click here for additional data file

Genes (8): MC4R PITX2 PTPRR SGMS1 SLC6A2 SLC9A2 TGFBRAP1 ZNF263
Column: pone.0123047.s005.xlsx-Table_S4_C5_MF_trt_5_-_trt_0-Unnamed_357
Caption: Romer Molecular Function gene set analysis comparing 5 mg/kg morphine (trt5) to control (trt0).(XLSX)  Click here for additional data file

Genes (9): MC5R PLAG1 PTPRS SGMS2 SLC6A5 SLC9A3 THPO TSSK2 ZNF274
Column: pone.0123047.s005.xlsx-Table_S4_C5_MF_trt_5_-_trt_0-Unnamed_358
Caption: Romer Molecular Function gene set analysis comparing 5 mg/kg morphine (trt5) to control (trt0).(XLSX)  Click here for additional data file

Genes (9): MCC PLAGL1 PTPRT SIK1 SLC6A6 SLC9A5 THRAP3 TSSK3 ZNF35
Column: pone.0123047.s005.xlsx-Table_S4_C5_MF_trt_5_-_trt_0-Unnamed_359
Caption: Romer Molecular Function gene set analysis comparing 5 mg/kg morphine (trt5) to control (trt0).(XLSX)  Click here for additional data file

Genes (9): MCHR1 PLAGL2 PTPRU SIK2 SLC6A8 SLC9A6 THY1 TSSK4 ZNF367
Column: pone.0123047.s005.xlsx-Table_S4_C5_MF_trt_5_-_trt_0-Unnamed_360
Caption: Romer Molecular Function gene set analysis comparing 5 mg/kg morphine (trt5) to control (trt0).(XLSX)  Click here for additional data file

Genes (9): MED1 PMS1 PTPRZ1 SIK3 SLC6A9 SLC9A7 TMED1 TSSK6 ZNF45
Column: pone.0123047.s005.xlsx-Table_S4_C5_MF_trt_5_-_trt_0-Unnamed_361
Caption: Romer Molecular Function gene set analysis comparing 5 mg/kg morphine (trt5) to control (trt0).(XLSX)  Click here for additional data file

Genes (9): MED12 PMS2 ROBO1 SKAP1 SLC7A10 SLCO1A2 TNF TTK ZNF85
Column: pone.0123047.s005.xlsx-Table_S4_C5_MF_trt_5_-_trt_0-Unnamed_362
Caption: Romer Molecular Function gene set analysis comparing 5 mg/kg morphine (trt5) to control (trt0).(XLSX)  Click here for additional data file

Genes (8): MED13 ROR1 SLC7A11 SLCO1B1 SMG1 TNFRSF11B TTN ZRANB2
Column: pone.0123047.s005.xlsx-Table_S4_C5_MF_trt_5_-_trt_0-Unnamed_363
Caption: Romer Molecular Function gene set analysis comparing 5 mg/kg morphine (trt5) to control (trt0).(XLSX)  Click here for additional data file

Genes (8): MED14 PNKP ROR2 SLC7A2 SLCO1B3 SNRK TNXB TWF1
Column: pone.0123047.s005.xlsx-Table_S4_C5_MF_trt_5_-_trt_0-Unnamed_364
Caption: Romer Molecular Function gene set analysis comparing 5 mg/kg morphine (trt5) to control (trt0).(XLSX)  Click here for additional data file

Genes (8): MED16 POLA1 RPSA SLC7A4 SPHK1 STEAP1 TRH TXK
Column: pone.0123047.s005.xlsx-Table_S4_C5_MF_trt_5_-_trt_0-Unnamed_365
Caption: Romer Molecular Function gene set analysis comparing 5 mg/kg morphine (trt5) to control (trt0).(XLSX)  Click here for additional data file

Genes (8): MED17 POLD1 RYK SLC7A5 SRPK1 STX1B TRIM24 TYK2
Column: pone.0123047.s005.xlsx-Table_S4_C5_MF_trt_5_-_trt_0-Unnamed_366
Caption: Romer Molecular Function gene set analysis comparing 5 mg/kg morphine (trt5) to control (trt0).(XLSX)  Click here for additional data file

Genes (8): MED24 POLE SCARA3 SLC7A6 SRPK2 SURF1 TRIP12 TYRO3
Column: pone.0123047.s005.xlsx-Table_S4_C5_MF_trt_5_-_trt_0-Unnamed_367
Caption: Romer Molecular Function gene set analysis comparing 5 mg/kg morphine (trt5) to control (trt0).(XLSX)  Click here for additional data file

Genes (8): MED30 POLH SCARF1 SLC7A8 STK10 TAPBP TRIP4 UHMK1
Column: pone.0123047.s005.xlsx-Table_S4_C5_MF_trt_5_-_trt_0-Unnamed_368
Caption: Romer Molecular Function gene set analysis comparing 5 mg/kg morphine (trt5) to control (trt0).(XLSX)  Click here for additional data file

Genes (8): MED4 POLQ SCTR SLC7A9 STK11 TRAPPC10 TRIP6 ULK1
Column: pone.0123047.s005.xlsx-Table_S4_C5_MF_trt_5_-_trt_0-Unnamed_369
Caption: Romer Molecular Function gene set analysis comparing 5 mg/kg morphine (trt5) to control (trt0).(XLSX)  Click here for additional data file

Genes (8): MERTK POLR2B SIGLEC8 SLC8A1 STK16 TRPA1 TSHB VRK1
Column: pone.0123047.s005.xlsx-Table_S4_C5_MF_trt_5_-_trt_0-Unnamed_370
Caption: Romer Molecular Function gene set analysis comparing 5 mg/kg morphine (trt5) to control (trt0).(XLSX)  Click here for additional data file

Genes (8): MET POT1 SLAMF1 SLC9A1 STK17A TRPC1 TUBB VRK2
Column: pone.0123047.s005.xlsx-Table_S4_C5_MF_trt_5_-_trt_0-Unnamed_371
Caption: Romer Molecular Function gene set analysis comparing 5 mg/kg morphine (trt5) to control (trt0).(XLSX)  Click here for additional data file

Genes (8): MMD POU1F1 SLC9A2 SORL1 STK17B TRPC3 TUBB4B WNK1
Column: pone.0123047.s005.xlsx-Table_S4_C5_MF_trt_5_-_trt_0-Unnamed_372
Caption: Romer Molecular Function gene set analysis comparing 5 mg/kg morphine (trt5) to control (trt0).(XLSX)  Click here for additional data file

Genes (8): MR1 POU2F1 SLC9A3 SPN TRPC4 TYMP WHR1 WNK2
Column: pone.0123047.s005.xlsx-Table_S4_C5_MF_trt_5_-_trt_0-Unnamed_373
Caption: Romer Molecular Function gene set analysis comparing 5 mg/kg morphine (trt5) to control (trt0).(XLSX)  Click here for additional data file

Genes (8): MRC1 POU2F2 SLC9A5 SSTR1 STK3 TRPC5 UCN WNK3
Column: pone.0123047.s005.xlsx-Table_S4_C5_MF_trt_5_-_trt_0-Unnamed_374
Caption: Romer Molecular Function gene set analysis comparing 5 mg/kg morphine (trt5) to control (trt0).(XLSX)  Click here for additional data file

Genes (8): MSR1 POU3F1 SLC9A6 SSTR2 STK36 TRPM1 UTS2 WNK4
Column: pone.0123047.s005.xlsx-Table_S4_C5_MF_trt_5_-_trt_0-Unnamed_375
Caption: Romer Molecular Function gene set analysis comparing 5 mg/kg morphine (trt5) to control (trt0).(XLSX)  Click here for additional data file

Genes (8): ATP23 MST1R POU3F2 SLC9A7 SSTR3 STK38 TRPM2 VEGFA
Column: pone.0123047.s005.xlsx-Table_S4_C5_MF_trt_5_-_trt_0-Unnamed_376
Caption: Romer Molecular Function gene set analysis comparing 5 mg/kg morphine (trt5) to control (trt0).(XLSX)  Click here for additional data file

Genes (8): MTNR1A POU3F3 SLCO1A2 SSTR4 STK38L TRPM5 VIP XYLB
Column: pone.0123047.s005.xlsx-Table_S4_C5_MF_trt_5_-_trt_0-Unnamed_377
Caption: Romer Molecular Function gene set analysis comparing 5 mg/kg morphine (trt5) to control (trt0).(XLSX)  Click here for additional data file

Genes (8): MAP3K20 MTNR1B POU3F4 SLCO1B1 SSTR5 STK4 TRPV1 VWF
Column: pone.0123047.s005.xlsx-Table_S4_C5_MF_trt_5_-_trt_0-Unnamed_378
Caption: Romer Molecular Function gene set analysis comparing 5 mg/kg morphine (trt5) to control (trt0).(XLSX)  Click here for additional data file

Genes (7): MUSK POU4F1 SLCO1B3 STAB1 STRADA TRPV2 WIPI1
Column: pone.0123047.s005.xlsx-Table_S4_C5_MF_trt_5_-_trt_0-Unnamed_379
Caption: Romer Molecular Function gene set analysis comparing 5 mg/kg morphine (trt5) to control (trt0).(XLSX)  Click here for additional data file

Genes (7): NCR2 POU4F2 SLCO2A1 STAB2 STRADB TRPV5 WNT5A
Column: pone.0123047.s005.xlsx-Table_S4_C5_MF_trt_5_-_trt_0-Unnamed_380
Caption: Romer Molecular Function gene set analysis comparing 5 mg/kg morphine (trt5) to control (trt0).(XLSX)  Click here for additional data file

Genes (7): NFAM1 POU4F3 STX1B TAB1 TACR1 TRPV6 XCL1
Column: pone.0123047.s005.xlsx-Table_S4_C5_MF_trt_5_-_trt_0-Unnamed_381
Caption: Romer Molecular Function gene set analysis comparing 5 mg/kg morphine (trt5) to control (trt0).(XLSX)  Click here for additional data file

Genes (7): NMBR POU5F1 SURF1 TACR2 TAF1 UQCRC1 XCL2
Column: pone.0123047.s005.xlsx-Table_S4_C5_MF_trt_5_-_trt_0-Unnamed_382
Caption: Romer Molecular Function gene set analysis comparing 5 mg/kg morphine (trt5) to control (trt0).(XLSX)  Click here for additional data file

Genes (7): NMUR1 POU5F1B TACR3 TAF1L TAPBP UQCRH YARS1
Column: pone.0123047.s005.xlsx-Table_S4_C5_MF_trt_5_-_trt_0-Unnamed_383
Caption: Romer Molecular Function gene set analysis comparing 5 mg/kg morphine (trt5) to control (trt0).(XLSX)  Click here for additional data file

Genes (7): NMUR2 POU6F1 TAOK2 TAPT1 TRAPPC10 YWHAG ZACN
Column: pone.0123047.s005.xlsx-Table_S4_C5_MF_trt_5_-_trt_0-Unnamed_384
Caption: Romer Molecular Function gene set analysis comparing 5 mg/kg morphine (trt5) to control (trt0).(XLSX)  Click here for additional data file

Genes (6): NPBWR1 POU6F2 TAOK3 TAS1R1 TRPC1 YWHAH
Column: pone.0123047.s005.xlsx-Table_S4_C5_MF_trt_5_-_trt_0-Unnamed_385
Caption: Romer Molecular Function gene set analysis comparing 5 mg/kg morphine (trt5) to control (trt0).(XLSX)  Click here for additional data file

Genes (6): NPBWR2 PPARG TAS1R2 TEK TRPC3 ZNHIT3
Column: pone.0123047.s005.xlsx-Table_S4_C5_MF_trt_5_-_trt_0-Unnamed_386
Caption: Romer Molecular Function gene set analysis comparing 5 mg/kg morphine (trt5) to control (trt0).(XLSX)  Click here for additional data file

Genes (5): NPR2 PPARGC1A TAS1R3 TEP1 TRPC4
Column: pone.0123047.s005.xlsx-Table_S4_C5_MF_trt_5_-_trt_0-Unnamed_387
Caption: Romer Molecular Function gene set analysis comparing 5 mg/kg morphine (trt5) to control (trt0).(XLSX)  Click here for additional data file

Genes (5): NPY PQBP1 TAS2R10 TESK1 TRPM1
Column: pone.0123047.s005.xlsx-Table_S4_C5_MF_trt_5_-_trt_0-Unnamed_389
Caption: Romer Molecular Function gene set analysis comparing 5 mg/kg morphine (trt5) to control (trt0).(XLSX)  Click here for additional data file

Genes (5): NPY2R PRDM1 TAS2R13 TESK2 TRPM2
Column: pone.0123047.s005.xlsx-Table_S4_C5_MF_trt_5_-_trt_0-Unnamed_390
Caption: Romer Molecular Function gene set analysis comparing 5 mg/kg morphine (trt5) to control (trt0).(XLSX)  Click here for additional data file

Genes (5): NR1D1 PRM2 TAS2R16 TGFBR1 TRPV1
Column: pone.0123047.s005.xlsx-Table_S4_C5_MF_trt_5_-_trt_0-Unnamed_392
Caption: Romer Molecular Function gene set analysis comparing 5 mg/kg morphine (trt5) to control (trt0).(XLSX)  Click here for additional data file

Genes (5): NR1I3 PTF1A TAS2R3 TGFBR2 TRPV2
Column: pone.0123047.s005.xlsx-Table_S4_C5_MF_trt_5_-_trt_0-Unnamed_393
Caption: Romer Molecular Function gene set analysis comparing 5 mg/kg morphine (trt5) to control (trt0).(XLSX)  Click here for additional data file

Genes (5): NR2C1 PTTG1 TAS2R4 THG1L TRPV5
Column: pone.0123047.s005.xlsx-Table_S4_C5_MF_trt_5_-_trt_0-Unnamed_394
Caption: Romer Molecular Function gene set analysis comparing 5 mg/kg morphine (trt5) to control (trt0).(XLSX)  Click here for additional data file

Genes (5): NR2E1 PURA TAS2R43 TIE1 TRPV6
Column: pone.0123047.s005.xlsx-Table_S4_C5_MF_trt_5_-_trt_0-Unnamed_395
Caption: Romer Molecular Function gene set analysis comparing 5 mg/kg morphine (trt5) to control (trt0).(XLSX)  Click here for additional data file

Genes (5): NR2F6 PURB TAS2R5 TJP2 TSNAX
Column: pone.0123047.s005.xlsx-Table_S4_C5_MF_trt_5_-_trt_0-Unnamed_396
Caption: Romer Molecular Function gene set analysis comparing 5 mg/kg morphine (trt5) to control (trt0).(XLSX)  Click here for additional data file

Genes (5): NR3C1 RAD23A TAS2R7 TK1 UQCRC1
Column: pone.0123047.s005.xlsx-Table_S4_C5_MF_trt_5_-_trt_0-Unnamed_397
Caption: Romer Molecular Function gene set analysis comparing 5 mg/kg morphine (trt5) to control (trt0).(XLSX)  Click here for additional data file

Genes (5): NR3C2 RAD23B TAS2R8 TK2 UQCRH
Column: pone.0123047.s005.xlsx-Table_S4_C5_MF_trt_5_-_trt_0-Unnamed_398
Caption: Romer Molecular Function gene set analysis comparing 5 mg/kg morphine (trt5) to control (trt0).(XLSX)  Click here for additional data file

Genes (5): NR4A3 RAD50 TAS2R9 TLK1 XPO6
Column: pone.0123047.s005.xlsx-Table_S4_C5_MF_trt_5_-_trt_0-Unnamed_399
Caption: Romer Molecular Function gene set analysis comparing 5 mg/kg morphine (trt5) to control (trt0).(XLSX)  Click here for additional data file

Genes (5): NRP1 RAD51 TBXA2R TLK2 ZACN
Column: pone.0123047.s005.xlsx-Table_S4_C5_MF_trt_5_-_trt_0-Unnamed_400
Caption: Romer Molecular Function gene set analysis comparing 5 mg/kg morphine (trt5) to control (trt0).(XLSX)  Click here for additional data file

Genes (5): NRP2 RAD51AP1 TEK TNIK ZFYVE16
Column: pone.0123047.s005.xlsx-Table_S4_C5_MF_trt_5_-_trt_0-Unnamed_401
Caption: Romer Molecular Function gene set analysis comparing 5 mg/kg morphine (trt5) to control (trt0).(XLSX)  Click here for additional data file

Genes (107): ABCB1 ABI2 ABL1 ACACA ACE ACO2 ACOX1 ACTA1 ACTG1 ACTN1 ACTR2 ACVR1 ADAM12 ADAM17 ADCY1 ADRB2 AGT AHSP AIFM1 AKAP13 AKAP8 AKAP9 AKT1 ALDOA ALDOB AMPH ANP32A ANPEP APAF1 APC APP ARAF ARF1 ARFIP2 ARHGAP5 ARHGDIB ARNT ARRB1 ATF1 ATF2 ATM ATP5F1A AURKA B2M BAG4 BCAR1 BCL2 BLNK BLVRA BRCA1 BTK C1QA C2 C3 C5 CABIN1 CALM1 CAMK2A CARM1 CASP3 CBL CCL11 CCL3 CCNA1 CCNB1 CCNE1 CCR5 CD14 CD2 CD247 CD28 CD34 CD4 CD40 CD44 CD79A CDK5 CEBPB CHUK COL4A1 CPB2 CREB1 CREBBP CSF1 CSF2RB CSNK2A1 CUZD1 DBH DNAJA3 DNM1 DYRK1A EEF2 EGF EGFR EIF2AK1 EIF2AK2 ERCC3 F10 F2 GATA3 GH1 GPR37 GPX1 HK1 IFNA1 IL10RA PSMA1
Column: pone.0123047.s006.xlsx-Table_S5_C2_CPBIOCARTA_trt_5_--Geneset_genes
Caption: Biocarta gene set analysis comparing 5 mg/kg morphine (trt5) to control (trt0).(XLSX)  Click here for additional data file

Genes (135): ABCB11 ACE2 ACTA1 ACTN1 ACTN2 ACTR2 ACTR3 ADRB2 AGT AGTR1 AGTR2 AKT1 ALAD AP2A1 APAF1 APC APEX1 APOA1 ARFGAP1 ARHGAP5 ARHGDIB ARHGEF1 ARRB1 ASPH ATF2 ATM ATR AXIN1 BAD BAG4 BCAR1 BCL2 BIRC3 BIRC5 BLVRB BTK C1QB C3 C5 CABIN1 CALM1 CALM2 CAMK2B CAPN1 CARM1 CASP10 CASP2 CASP7 CAT CCL4 CCNB1 CCND1 CCNE1 CCNH CCR3 CD2 CD247 CD28 CD3D CD4 CD40 CD40LG CD79B CD80 CD8A CDC25A CDC25B CDC42 CDC6 CDH1 CDK1 CDK2 CDK5 CDK5R1 CDKN1A CDKN2A CEBPA CHUK CKM COL4A1 COL4A2 CPT1A CREB1 CREBBP CREM CRK CS CSF1 CSF1R CSF2 CSF3 CSNK2A1 DAXX DIAPH1 DNAJC3 DUSP1 DYRK1B ECSIT EEF2K EGF EGFR EIF1 EIF2AK2 EIF2B5 EIF3A EIF4A1 ELK1 ENO1 EPHA4 F13A1 F2 F2R FADD FASN FOS GABARAP GAD1 GHR GNA12 GNAS GRB2 GSR GTF2A1 HLA-A HSPA1A ICAM1 IFNB1 IL13 IL22 KHK KIF15 MAP3K14 MT-CO1 PSMA2 RAB11A
Column: pone.0123047.s006.xlsx-Table_S5_C2_CPBIOCARTA_trt_5_--Unnamed_11
Caption: Biocarta gene set analysis comparing 5 mg/kg morphine (trt5) to control (trt0).(XLSX)  Click here for additional data file

Genes (152): ABCB4 ACTN2 ACTN3 ACTR2 ACTR3 AGT AGTR1 AKT1 ALAS1 ANXA1 AP2M1 APOA2 ARFGAP3 ARHGAP1 ARHGDIB ARHGEF10 ARPC1A ASAH1 ATF2 ATM ATR AXIN1 BAD BAK1 BAX BCL2 BCL2L1 BCR BDKRB2 BID BIRC2 BRAF BRCA1 BTRC C1QC C4A C6 CALM1 CALM2 CALM3 CAMK2A CAMK2D CAPN2 CAPNS1 CASP2 CASP3 CASP8 CASP9 CCND1 CCNE1 CCR1 CD247 CD28 CD33 CD34 CD3D CD3E CD4 CD40 CD40LG CDC25A CDC25B CDC25C CDC34 CDK1 CDK2 CDK5R1 CDKN1B CFL1 CFTR CHRM1 CHRNB1 CHUK COL4A2 COL4A3 COPS5 CR1 CREB1 CREBBP CRKL CSF1 CSF2 CSF3 CSNK1D CTSD CXCL12 CYCS DDX20 DFFA DIAPH1 DNM1 DUSP1 E2F1 ECSIT EGF EGFR EGR1 EIF1 EIF1AX EIF2AK2 EIF2AK3 EIF2S1 EIF4A1 EIF4A2 EIF4E ELK1 ELP1 EP300 EPHB1 EPO F2 F2R F2RL3 FAS FH FOS FOSL1 FOXO3 FXYD2 FYN GABRA1 GAPDH GCK GLI1 GNA13 GNAS GNB1 GRB2 GSS GTF2B HDC HMOX1 HRAS ICAM1 IFNA1 IFNG IKBKB IL18 IL1A IL22RA1 IL2RG IL4 ITGA4 KPNA2 LCT LEP MAP2 MAP2K1 MAPK14 PRKN PSMA3 RAB1A
Column: pone.0123047.s006.xlsx-Table_S5_C2_CPBIOCARTA_trt_5_--Unnamed_12
Caption: Biocarta gene set analysis comparing 5 mg/kg morphine (trt5) to control (trt0).(XLSX)  Click here for additional data file

Genes (159): ABCC3 ACTN3 ACTR3 ADCY1 AGTR1 ALAS2 ARF1 ARFGEF1 ARHGAP4 ARHGEF11 ARPC1A ARPC1B ARRB1 AXIN1 BAD BAG4 BAX BCAR1 BCL2 BCL2L1 BIN1 BIRC2 BIRC3 BRCA2 BTRC C1R C4B C7 CALM1 CALM2 CALM3 CAMK1 CAMK2B CAMK2G CAPNS1 CAPNS2 CASP1 CASP3 CASP6 CASP7 CASP9 CCL2 CCNA1 CCNB1 CCND1 CCND2 CCR2 CD247 CD36 CD3D CD3E CD3G CD40 CD40LG CD86 CDC25B CDC25C CDK1 CDK2 CDKN1A CDKN1B CDKN2A CEBPA CFL1 CHRNA1 CHRNG CHUK CKS1B COL4A3 COL4A4 CR2 CRADD CREB1 CREBBP CRKL CSF2 CSF3 CTNNB1 CXCL8 CXCR4 DAXX DDX5 DFFA DFFB DOCK1 DRD1 DUSP1 E2F1 EDN1 EGFR EIF1AX EIF2AK2 EIF2AK4 EIF2B1 EIF2S1 EIF2S2 EIF4A2 EIF4E ELK1 EP300 EPO EPOR ERBB3 ESR1 EZR F2R F3 FADD FASLG FBL FOS FOSL2 FYN GABRA2 GH1 GLI2 GNAI1 GNAQ GNAS GNB1 GNGT1 GPD2 GPI GRB2 GSN GTF2E1 HDAC1 HLA-DRA HNF1A HRAS HSP90AA1 IDH2 IFNB1 IFNG IFNGR1 IKBKB IKBKG IL10 IL22RA2 IL4 IL5 ITGAL ITGB1 JUN KPNB1 LEPR LPAR1 MAP2K2 MAP3K1 MAPK8 MDM2 MLX MPI NGF NUP85 PLCE1 PNMT PSMA4 RAB27A
Column: pone.0123047.s006.xlsx-Table_S5_C2_CPBIOCARTA_trt_5_--Unnamed_13
Caption: Biocarta gene set analysis comparing 5 mg/kg morphine (trt5) to control (trt0).(XLSX)  Click here for additional data file

Genes (161): AGTR2 ARFGEF2 ARHGAP5 ARHGEF12 ARHGEF2 ARPC1A ARPC1B ARPC2 BAX BCAR1 BCL2 BIRC3 BMP10 C1S C5 CALM1 CALM2 CALM3 CAMK1G CAMK2D CAMK4 CAPN1 CAPN2 CAPNS2 CASP1 CASP10 CASP7 CASP8 CASP9 CBL CCL4 CCND1 CCND3 CCR3 CCT4 CD14 CD3D CD3E CD3G CD4 CD5 CD80 CDC25A CDC25C CDC42 CDK1 CDK2 CDK4 CDK5 CDKN1A CDT1 CHEK1 CHN1 CHUK CITED2 COL4A4 COL4A5 CPOX CREB1 CREBBP CRKL CSF3 CSK CTNNB1 CTTN CUL1 CYP1A2 DDIT3 DFFB DLG4 DNM1 DRD2 DVL1 E2F4 EDN1 EDNRA EGF EIF2B2 EIF2B5 EIF2S1 EIF2S2 EIF2S3 EIF4B EIF4EBP1 ELK1 ELP1 ENDOG EP300 ERBB4 F5 FASLG FCGR2B FGA FLT3 FOS FOXO3 GABRA3 GAPDH GHR GLI3 GNAI1 GNAS GNB1 GNGT1 GPT GRB2 GRIN1 GRK4 GTF2F1 HDAC3 HK1 HLA-DRA HLA-DRB1 HRAS ICAM1 IFNAR1 IFNGR2 IGF1R IKBKB IKBKG IL10RA IL12A IL1A IL2 IL2RG IL3 IL4R ITGA1 ITGA4 ITGAM JAK1 JAK2 JUNB KAT2B KCNIP3 KEAP1 KLRC1 LPAR2 MAP2K1 MAP2K3 MAPK1 MAPK14 MDH1 MDM2 MLXIPL MYC NCAPD2 NCOA3 NDUFA1 NFKB1 NTRK1 NUMA1 PCNT PGM1 PRKAA1 PRKACB PSMA5 RAB2A RIPK1 SNCA TH
Column: pone.0123047.s006.xlsx-Table_S5_C2_CPBIOCARTA_trt_5_--Unnamed_14
Caption: Biocarta gene set analysis comparing 5 mg/kg morphine (trt5) to control (trt0).(XLSX)  Click here for additional data file

Genes (161): ARHGAP6 ARHGEF15 ARPC1B ARPC2 ARPC3 ASAP2 BAD BCL2 BCL2L1 BCR BID BMP2 C2 C6 CALM2 CALM3 CAMK1 CAMK2A CAMK2G CAPNS1 CASP10 CASP3 CASP8 CCNB1 CCNE1 CCR4 CCR5 CD3E CD3G CD4 CD7 CD79A CD80 CDC25B CDK1 CDK4 CDK5R1 CDK6 CFLAR CHEK2 CHUK CMA1 COL4A5 COL4A6 CPT1B CRADD CREB1 CSK CSNK1A1 CTNNA1 CTNNB1 CXCL8 CXCR3 CYCS CYP2E1 DAG1 DLL1 DPF2 E2F1 EDNRB EGFR EGR2 EIF2B3 EIF2S1 EIF2S2 EIF4E EIF4G1 ELK1 EP300 EPO ERCC3 ESR1 ETS1 F7 FAS FECH FGB FOS FOXO1 FOXO3 FYN GABRA4 GNAQ GNAS GNB1 GNGT1 GRB2 GRIN1 GRM1 GSK3B GZMA GZMB HDAC1 HDAC3 HIF1A HLA-DRA HLA-DRB1 HRAS IFNAR2 IFNG IGF1 IGF1R IKBKB IKBKG IL10RB IL12B IL1A IL1B IL1R1 IL2 IL3RA IL4 IL7 INS IRS1 ITGA1 ITGAL ITGB1 JAK1 JAK2 JUN KITLG KLRC2 KRAS LDHA LIMK1 LPAR3 LTA MAF MAFF MAP2K1 MAP2K2 MAP2K6 MAP3K14 MAP3K7 MAPK1 MAPK3 MED1 MET MTOR NCOR2 NOX1 OGDH PAX3 PFKL PIK3CA PKLR PKN1 PPP1CA PRKAA2 PRKACB PRKACG PSMA6 PYGL RAB3A RAN RELA SDHA SNCAIP TNF TPH1
Column: pone.0123047.s006.xlsx-Table_S5_C2_CPBIOCARTA_trt_5_--Unnamed_15
Caption: Biocarta gene set analysis comparing 5 mg/kg morphine (trt5) to control (trt0).(XLSX)  Click here for additional data file

Genes (167): ARHGEF1 ARHGEF16 ARPC2 ARPC3 ARPC4 BCL2L1 BID BIRC2 BMP4 BTK C3 C7 CALM3 CALR CAMK1G CAMK2B CAPN1 CAPNS2 CASP2 CASP3 CASP8 CAV1 CCNH CCR5 CD2 CD3G CD4 CD79B CD86 CD8A CDC25A CDC25C CDK2 CDK7 CDKN1A CFLAR CHEK1 CLTB COL4A1 COL4A6 CORIN CREB1 CREBBP CRKL CSF2 CSF2RB CSNK1A1 CSNK1D CTNNA2 CXCL12 CXCL8 DAXX DFFA DMD DVL1 EGF EGFR EGR3 EIF2B4 EIF2S2 EIF2S3 EIF4EBP1 EIF4G2 ELK1 EPO ESR1 ETS1 ETS2 ETV5 F10 FADD FANCC FASLG FCER1A FGA FGG FOS FOXO3 FZD1 GAB1 GABRA5 GADD45A GATA1 GNAQ GNB1 GNGT1 GRB2 GRIN2A GZMB HCK HLA-DRA HLA-DRB1 HMGB1 HRAS HSPB1 IFNA1 IFNB1 IFNG IGF1 IGF1R IKBKB IKBKG IL11 IL13 IL1A IL1B IL2 IL2RA IL4 IL6 IL7R ILK INSR IRAK1 IRS1 ITGAL ITGAV ITGB1 ITGB2 JAK1 JAK2 JAK3 JUN KAT2B KLRC3 L1CAM LDHB MAFG MAL MAP2K1 MAP2K3 MAP3K1 MAPK1 MAPK3 MAPK7 MCM2 MUSK MYC NCOA1 NEDD8 NFKB1 OPRK1 P4HB PDGFRA PGAM1 PIK3CG PIK3R1 PLCB1 PML PPP1CA PPP2CA PRKAB1 PRKACB PRKACG PRKAR1A PSMA7 PYGM RAB4A RANBP1 RARA RB1 RELA SDHA SDHB SUMO1 TNFRSF13B TNFRSF1A
Column: pone.0123047.s006.xlsx-Table_S5_C2_CPBIOCARTA_trt_5_--Unnamed_16
Caption: Biocarta gene set analysis comparing 5 mg/kg morphine (trt5) to control (trt0).(XLSX)  Click here for additional data file

Paper: PMC4386824 (part 8 of 41)
